Paper: PMC9508752
Gene lists read by software from the paper's tables and supplementary files (Rummagene). Names were converted to human gene symbols, whatever the organism studied; row order is not kept.

Column: 12953_2022_198_MOESM2_ESM.xlsx-Detail-Molecules
Caption: The Hypobaric hypoxia-induced decrease in PPARA expression levels attenuates the inhibition of ANGPTL4 [**2**]  Additional file 2
Genes (480): RYR2, HK2, C1QBP, PRMT3, TNNT1, PNPLA8, TSPAN5, IDH2, GCLM, BCKDHA, BRK1, PPP2R2A, CHAC2, BIRC3, TSC22D3, CPT1A, CDKN1C, ENO2, ARHGEF10, RUNX1, AK2, GLUL, CCND3, COL13A1, TNNT3, CTPS1, DUSP4, GADD45B, RASSF1, PLPP3, HCAR2, CAMK2D, ALOX5AP, ADCY3, GNRH1, BACH1, EPHX1, B4GALT7, DGAT2, EGLN1, SH3BP4, RAP2B, CASP4, DUSP2, PPP1R10, RUNX3, PFKFB4, HSD17B11, NFIB, FOSL1, HDAC6, HLA-B, HSPD1, CXCL16, CERK, ALDH3A1, COL5A1, RAP2A, SERPINE1, RHOV, SORBS1, PMEPA1, FAH, BMAL1, ITGAE, ENDOG, EFNA3, DNM1, PLAGL1, FZD3, APP, C4BPB, CKB, GTF2H2, PTPRF, SMAD9, TUBA1A, SCARB1, AHRR, JMJD6, TICAM2, BACE2, NR5A2, FZD1, MARS2, SLC25A4, NPR3, IGF2, MAP1LC3B, S100A8, BDKRB1, ALOX15B, AK4, DYNC1H1, CYP4F11, GATA2, SAP30, CSNK1D, AKAP1, PDXP, ALDOA, ADORA2B, ERRFI1, ELOVL6, CFH, HMGB1, S100A9, VEGFA, CLSPN, OPRL1, AP1M2, CHST11, DPYSL3, CSNK1E, HAGH, LIAS, CRABP2, PPRC1, MTHFD1, TAMM41, SNRPD1, PLAU, CAV2, BTG1, ABHD3, CPSF3, MAPK7, ATF5, SLC6A3, GCSH, IL7, PYGL, GLRX2, FOLR1, G6PD, LRP8, TGFBR3, CXCR4, PIAS2, CDA, FABP3, MECOM, SPRY1, DUSP5, NRG4, SRD5A3, PTX3, ODC1, HMGCS1, GSR, CAV1, TSEN2, STYX, FSCN2, ATIC, TNFAIP3, ATP6V0A2, BHLHE41, AGPAT5, PDE4C, ACSL3, NFIL3, IL1A, POLR2G, PA2G4, ATP2C1, FRMD6, GYS1, DDIT4, FECH, DOLK, RCOR2, FZD10, PTGFR, VLDLR, ITSN1, TIMP3, ITGA5, TAF9B, RHOB, PARP8, SH3GL2, ALDOC, PDSS1, PDSS2, CALR, GFUS, SPTLC3, HSPB8, PCYT2, KDELR3, CDKN2D, IGFBP5, FYN, FOXO3, SLC2A1, MAFK, MAP3K8, PPFIA4, SMAD6, RANBP1, MAPK9, ATP2B1, SCNN1A, TRIM29, RABGEF1, EGFR, SELENOI, MTMR4, DUSP3, OAS1, ABL1, PANX1, FH, RALGDS, EIF2B3, SDC2, NFIA, JARID2, CDC25A, SLC25A13, PPARG, MAP3K15, PTGES, USP1, TLR4, MAP3K1, MME, PAG1, MYLK3, NFKBIZ, RFC3, ITGA7, PRDX6, CDC45, FDPS, CXCL2, DBF4, FKBP5, AP1S2, CXCL8, TNFRSF21, CSF2RA, ACACA, ASNS, PRKCA, PRPF19, CRY1, IFI35, ID3, NRIP1, SLC16A3, PSMB8, SAV1, PPP1R1C, LGR4, PFKL, IL2RG, GNPDA1, EIF4EBP1, TGS1, CCND1, PDE7B, PPP1R3C, GAD1, PGK1, GCH1, WNT10B, PARP9, CREM, CTSC, ABCG1, MKNK2, PPIP5K2, PRKAG2, SPR, ASL, HMGCL, IFIT3, CHP1, MTAP, PER1, CDC6, CANX, NMNAT2, ALOX12B, NOTCH3, RDX, COL7A1, ATG3, COL6A1, IRS2, GYG1, MUC1, ETS1, SLC2A3, TFPI2, EEF2K, BIK, HRH1, IRF7, RAB8B, HES1, POLG, BCL2, GPI, SLPI, AOX1, NOLC1, ABCC2, POLR1B, TIPARP, KCNN1, NQO2, NQO1, ACTC1, QRSL1, APOBEC3B, IL32, PSPH, ISG20, PSEN2, GLG1, GBE1, PAK1IP1, CP, BPNT2, F3, PTGS1, GNAL, TDP2, PORCN, AMD1, PPP2R5B, TJP2, LPIN3, MSMO1, AGXT, INSIG1, RORA, PALM2AKAP2, P4HB, ALDH18A1, CCL20, FARSB, MAFF, HCAR3, KLKB1, RPTOR, AHNAK, MXD1, PFAS, NRP1, LIFR, PHB1, HLA-A, FGFR1, CITED2, PYGO1, PIM2, NOG, HLA-E, ABCG2, PDGFC, NAMPT, ADSS2, ITGB2, MED21, IL1B, ADAMTS1, FN1, LDLR, NEDD4L, TWIST2, CYFIP2, MYH9, MEF2A, IGFBP3, SQLE, PDK1, HEY1, PTCH1, MT2A, IDH1, LRP1, PMAIP1, GCLC, CKLF, IFIT1, TRAF5, GPT2, CD55, FOS, ORC5, KAT6B, UPRT, MAP2K1, FARS2, PLA2G4D, USP36, NR1H3, PLAUR, SMS, EFNA1, VAV2, SIRPA, IGFBP4, PDIA3, PRPS1, SHC2, AKR1C3, TUBB3, IGFBP1, UROD, UNC5B, IDI1, LOX, GLRX, HDAC3, HSPH1, HSPA4, JUN, EGLN3, CASP1, GGCT, IGFBP6, BHLHE40, ATF3, DNAJC25, NOD2, PRR5L, DNAJB2, RAD1, SLC25A42, PGAM1, HSPA13, CABIN1, CLDN7, TSPAN1, CAD, SLC2A5, ANAPC13, CYP11A1, RIGI, ENO1, LSM10, AKR1B10, PLA2G4A, EXO1, CCL28, SLCO1B3, CHSY1, NUDT1, TGFBR1, HIBCH, MCM6, CTH, HSPA5, MCM3, UAP1, NMI, AMDHD1, GMPPA, CXCL3, HSP90B1, RBPJ, AKR1B15, NOSTRIN, OSMR, MPI, DIO2, DEFB1, IFIT2, PFKP, PLEKHA1, TPI1, CDK18, TGFB1, TNFRSF10D, GK

Column: 12953_2022_198_MOESM1_ESM.xlsx-Molecules-Symbol
Caption: hypoxia treatment, respectively (Fig. 2A and B). These observations are consistent with previous studies [**1**]  Additional file 1
Genes (2269): CYBA, NARF, SCGB2A1, DNM1, SEC14L4, CTNNB1, SFXN3, RAB40C, SQSTM1, HES1, GNAL, PTGS2, IL2RB, TIMP3, AHR, NUPR1, JARID2, MAPK3, PPP1R10, NAGS, E2F1, SCGB1A1, TPPP, NAMPT, KNG1, MALL, RARRES2, WDR43, NLRC5, ETS1, MAP2K1, TM4SF19, MRGPRX3, VKORC1, UTP20, ADAM12, CDK2, ANKZF1, BUD23, CSF2, MTOR, SRSF3, HSPA5, APBB1, ATP7A, SP1, S100A9, HNF1A, TLL1, CST3, TAPBP, HSF2, LGALS8, GLG1, JUND, CD40LG, BSG, GIMAP1-GIMAP5, STAT2, PKD1, ATIC, LPIN1, E2F4, BRK1, APLP2, CLK1, COL5A1, KAT6B, WT1, IRF9, ATP2B1, PTK2, ASF1A, RAC1, C3, POLR1E, SIX4, AHNAK, IFIT1, PDXP, MEFV, TMEM41A, PAM, RNASEH2A, VAV2, SUMO3, MSI2, POLR2A, MNT, CDC73, RBM5, ABCG2, HCAR3, ZNF536, CDCA7, C1QBP, CENPN, VHL, NAA15, PTBP1, MT1X, CYP4F11, FKBP5, ARNT, SPC25, NFYB, PPP2CA, PINK1, EGR1, HEPH, UPK1A, ERN1, PGF, CENPU, AP1S2, SGMS1, IFNB1, SERPINB4, GRN, SPARC, IRF7, SULF2, TWIST2, PIK3IP1, CDK7, TSPAN1, RFX2, BAG2, NCOA4, MPZL2, TSHZ2, ABCA1, SMPD2, PCSK6, DRD3, STAT5B, DIO2, ELANE, FLI1, ORC5, ZNF503, MRPS16, DLL3, GALNT18, CISD3, HDHD5, RHOA, SLC41A1, C1GALT1, NOL6, NEGR1, TNFSF10, KDM7A, CDKN2A, WDR26, ARHGEF37, CDK5R1, NIP7, CD55, EGLN1, MMAB, IGF2BP3, TOMM40L, SIRT1, SUPT5H, ATP11B, IL15, ADRB1, KMT2C, PCOLCE2, MEMO1, HSP90AA1, PEX3, TGFB1I1, RSRP1, EVA1C, STRAP, SLC22A3, BCO1, AP4B1, EDA, IL3, HSP90B1, MYBL2, UPRT, CDK5, MMP2, BTG1, PALM2AKAP2, IFIT2, FLG, NOX4, CDKN1C, RASSF2, MAP3K15, IGFBP6, DHRSX, TRIM36, PMEPA1, KLKB1, POLR1F, NEIL2, ARK2C, PLOD2, DIS3L, ADGRG6, NKX2-3, CRY2, NGF, EIF2AK3, SYK, PAX5, THRA, DCAF13, HOXA5, GBP1, AREG, C1orf21, URB2, KIAA0586, RTKN, POR, GAR1, HPGD, ATF4, ZNF423, GATA3, WNT3A, TOE1, MBNL3, TBC1D8B, NFKBIB, PLPP3, ACACA, ZNF654, S100A7, SYVN1, ILF3, PRKCSH, HNRNPA2B1, EMP2, BMX, CNOT8, COL18A1, SNRPD1, UTP4, FYN, S100A6, MYLK3, ASPA, FOXD1, CNOT7, SMAD2, SCOC, GNRH1, NFE2L1, TGFA, FOXO1, ING2, STK16, VLDLR, ABHD3, RUNX1, TMEM97, MEOX2, DOLK, MEF2D, ERBB2, FAM107B, SERTAD2, HOXA9, MRPL4, P4HB, PDE7B, RRS1, UBA1, CPT1A, HOMER1, TRAF3, ZNF367, ATP2A1, TNFAIP8, DDX39A, AK2, CARHSP1, PCDH11Y, ETNPPL, TGIF2, CLUH, GNB1, PNPT1, HMGA1, TRPC4AP, GLUL, TLR3, MKNK1, H2AC11, KDM8, TNFRSF1B, PLAGL1, RAB6A, INHBA, ZBTB21, IL12B, ZNRF3, GPR137B, PSAP, DBI, GCSH, IRF8, NFE2L2, ITGAV, ATG16L1, ELL2, TRIM33, SIGIRR, WDR12, ALDH3A1, SLC37A4, LIF, UACA, DUSP3, GDF9, EHD2, LBP, TEK, BEND3, RORC, TMEM158, EBF1, NFIL3, ABCB4, GCG, NPC2, LMNB1, CFH, APOBEC3B, PLAT, MAML1, APAF1, AP2A1, KHSRP, KGD4, BAK1, ENOPH1, NGLY1, SNAPC5, TCF3, SNIP1, ACKR1, IL7, PRSS53, ATE1, LRPAP1, RFX7, GPATCH2, SOX4, HIRA, FGFR1, AGER, ERBB3, ANGPT2, NR3C1, ARHGAP22, HS1BP3, GATA4, SLFN11, YWHAZ, HGS, VGLL3, GALNT6, POLE2, IGFBP3, TNFSF13B, PPARA, TRPM2, GRK5, KIAA1958, NR5A2, ZNF160, POFUT4, PGAM1, EP300, TMPRSS3, TGFBI, SERPINE1, S100B, IL17C, SPAG4, NEDD9, PCYT2, EPB41L2, ASL, MAP1LC3B, PRPF19, IL22, IRF3, SOD1, STAT3, RRP1B, CLOCK, PDGFC, PDZD2, GYS1, FOXK2, PARP8, IKZF2, PARP9, OGA, CLN6, EIF2AK1, BTC, MEGF6, LMAN1, SRSF2, EIF2AK4, PIAS4, NOTCH3, SRF, ACO1, TNFRSF1A, RXRA, TSEN2, KIAA2013, MRGBP, SLC16A3, FNIP2, CSRP2, GALP, ADA, IRF6, LNPK, NAP1L5, PPBP, PNO1, RNMT, ZBTB17, VIM, HIVEP2, PTGER1, AVP, TIPARP, NBAS, RET, SLC6A6, STAT5A, HGF, KLF7, FAM111B, FBXO4, RABGEF1, MMP3, HEATR5A, SLC25A42, CLSTN1, PDZK1IP1, JUNB, GNL3L, CREG2, DUSP5, PTPRF, ANGPTL4, SMAD3, ZBTB24, SLC40A1, BCKDK, SASH1, ATRN, NAV1, EGR2, STK11, ZSCAN31, ENG, SERINC2, NQO2, LCN2, ATF3, SUMO2, TFR2, MAP4K1, MBTPS1, KLHL2, PPP1R1C, FBXO32, ID3, ADORA2B, CYP3A4, ATF2, KISS1, SP2, TLR7, KIAA0930, HIC1, AIMP2, IL33, FGF21, YES1, BMP6, KDM5B, ABCC2, TSC2, DGAT1, ADARB1, DDX41, TBCCD1, SEC63, TERT, GEMIN5, ITGB2, RNASE4, CCT5, FSCN2, RELL1, PAQR5, CCR10, CSNK1D, KCNN1, IL21, SMAD9, TNNT3, TMEM192, CIBAR1, TAB1, FOSB, TMEM45B, FECH, PIAS2, SMAP2, NRG4, YY1, KMT2D, TTF2, LHX1, MEP1A, CXCL3, PEX1, FAM162A, PRR5L, BLTP3A, EGF, DGAT2, PHB1, ARRB2, LONP1, RETREG1, USF2, SPP1, EPGN, PDZD4, SCFD2, DDX5, SLC7A2, SLC36A1, WNT7B, PTTG1IP, EPCAM, HOXA11, ACVRL1, PLG, BIRC3, CYB5R4, GTF3C6, TET2, AMBP, ESRRG, TOR3A, CAV1, MXRA7, FAIM, PSEN1, HIBCH, NCAM1, ZFP36L1, KLF5, ITK, IL18RAP, STING1, ARHGAP21, CEACAM1, MYOC, WDR46, ACTC1, CCND1, TANC2, NEK6, FA2H, SEMA7A, DIPK1A, TLR5, IGFBP2, PSPH, SPI1, PDE4C, ITGA4, JUN, GBP2, MRPS17, APBA1, ZC3H12C, POP1, GRPEL1, CPSF3, LPAR3, KRAS, KCNQ1, TFF2, CD38, SPR, MIF, PRKCZ, PTPRJ, OSMR, RIOK1, PI3, HDAC6, ZNF395, MYH9, MKNK2, DAB2, SCML1, CDC42, FRMD6, TNFRSF8, JAKMIP1, BCL2L11, ALDH2, OLR1, OAS1, CSRNP1, KDM4B, PER1, SYDE1, DICER1, DNAAF4, ZMPSTE24, EPHX1, SRC, NCOA2, FOXO3, RARA, NUP133, AHNAK2, MAP3K7, F2, PIK3R1, BHLHE40, CD164, PTGES, UTS2R, CCL11, GBE1, IMP3, CSTB, MRTFA, TAF9B, RABGAP1L, CHAC2, LPL, SPTLC3, MCM6, HMGN5, REL, CYP19A1, TNNT1, INSIG1, ERBB4, IL1RN, RHOBTB3, SLC35E1, CRYBG3, PDLIM2, FGF19, WDTC1, PRKG1, SH3BP4, WDR54, GCH1, CP, TPMT, FRMD3, ANAPC13, TRIM24, NUP153, APOE, WIPF2, HSF2BP, IL2RG, OSM, ATG3, GNA15, ANXA1, TNFSF11, GPRC5C, BMAL1, SIRT6, AMH, RASA4, AURKB, IGF1, SOX2, XDH, HSD17B11, HDDC2, MIPEP, RAD1, ASNS, FZD10, PRMT3, GAST, ENDOG, PDS5A, TBP, H6PD, AZGP1, NPHP4, MAP4K4, IL36RN, NSD2, CCL20, SFXN4, VAV1, KLHL35, RUNX3, SFTPD, PROC, GXYLT2, MAFF, CCDC107, KCTD11, FAS, SSBP2, IFNG, TREM2, PLSCR1, SLC75A1, MAPKAPK2, AIG1, PARP1, HK2, PPP1R3G, PLAGL2, NLRC4, NPC1, PDIA3, EIF2B3, SETBP1, TMEM40, GSR, POU5F1, CR1L, CEP250, TTC9, HDAC5, PPARGC1A, PSMG1, OLFM1, UTP15, CYSTM1, CEBPA, HINT2, LIPG, TRG, CTNNAL1, PKP2, WWTR1, POLR2G, SIN3B, NCOR2, TNK1, PRSS8, PLCE1, VCAM1, DNASE2, COL13A1, NNMT, FAM169A, RNLS, SLC25A4, RCOR2, STAC, SPAG9, SERTAD1, SAMTOR, PLA2G4D, ZIC2, PPARG, ROCK2, ITGA5, ENO2, GEMIN7, GHRHR, SOD2, RNF31, DDIT4, CANX, LPA, LGALS3, ACSL3, UNC119, CCDC80, IL17F, ACE2, ZNF641, ICAM1, PTHLH, FDX1, SOX7, LRP1, HK1, IL18, NOSTRIN, GPBAR1, KLRG1, RNF111, ERRFI1, XBP1, CLSPN, PPIP5K2, PRDX6, MEX3B, CITED2, ESR2, SAA1, SELP, DNAJC25, BNIP3L, ATF7IP, DHX33, SLC7A11, CD40, AXL, RRAGD, SMAD4, FHL1, NR3C2, KCNE3, PIM1, GAD1, PKD2, SLX9, C7, SAV1, PTGS1, KLK5, ZNF30, GLTP, SOCS3, PPP1R16A, PTPRR, NUFIP2, CHD1L, ECSIT, SMPX, MCM10, MAP2K5, KAT2A, MED21, MYCL, PDCD4, LMNA, NCOR1, NRIP3, PF4, RAF1, DEFB1, KIT, ZNF195, UROD, SORBS1, GTF2I, CCDC138, TNFAIP3, EPOP, FOSL2, CCN5, HPCAL4, TP53, TGFBR2, RPS6KA5, BRIX1, NOD1, GCK, NUP98, NSD3, TXNIP, SHC2, ZNF148, EIF3E, GCHFR, GPATCH4, BCL3, TYROBP, TUBA1A, LSS, PPP2R2A, UAP1, ALOX12, ZMIZ2, DNAJA3, MANBA, KMT5B, SKP2, FAM13A, RABEPK, IFNA2, TIMM10, IARS1, TRIM29, STAMBPL1, EFCAB3, KDELR3, CKB, IFI35, CHST11, ACVR1C, LY96, EDN1, SPRY1, RBM45, FZD3, FABP5, NUP107, DEK, BMP15, UNC5B, TFPI2, TNFRSF10D, CCND2, TET1, WDR4, DSCC1, SFTPA1, HMGCL, F3, IKZF3, CA13, ID2, NFIA, TGFB3, FGF8, TAL1, IER3, PDE3A, FOXM1, LOXL2, CSF1, EPAS1, SLPI, MAP2, SLF1, PRADC1, TIMCC, TBK1, LHX9, CGAS, SERPINE2, SPINK5, UPF2, GADD45A, SATB1, C5, PPP1R3C, SPRY3, DROSHA, GEMIN6, CRY1, CEBPB, DNAJB2, GNPDA1, CLEC2B, SOCS1, LRIG1, NDRG1, PPRC1, SLC11A1, PDK1, KCTD12, WDR73, BMP2, CAMP, DIPK2A, LY6K, ZDBF2, CYB5B, EFNA2, ALOX15B, HIC2, FABP2, NRIP1, BTNL2, EEF1AKMT3, IL26, TGFB2, PELI2, NUDC, CD5, CDKN2AIP, NOP56, NOPCHAP1, CCL2, PDX1, GDF2, IRS2, FLRT2, ENY2, SLCO1B3, NPFFR2, CCL3, GH1, PML, EIF2S1, IKBKG, PRKD2, PPP1R3B, IL1A, TMEM107, MED13, UTP18, COL4A1, MAP3K1, GCLC, AKAP13, PDK3, PRKAA2, PHTF2, NPTX1, IL17RA, IGFBP5, NOP16, FAR1, SPICE1, RAPH1, UTS2, TCF7L2, LHFPL6, ERG, PSEN2, NMI, PRMT7, UVRAG, JMJD6, EFNA3, NFYA, UXT, LRP6, MAP3K3, GJC1, TRAF5, TNF, PITPNM3, TWNK, CKLF, PTX3, EEF1E1, PLAC8, METTL26, SLC46A1, WDR5B, TFPI, MXI1, SLC1A3, HRH1, DDX10, ABHD2, FCGR1A, BMPER, GNAQ, CREB3L4, SLC2A5, VCAN, ITPA, QTRT2, NOS2, SERGEF, ATP8A2, BPIFA1, SMAD5, RUFY3, ZSWIM5, MAP2K4, TSC22D3, SLC39A14, ZYX, ARHGAP18, S1PR3, ADRA1A, PTH, PUM3, HCFC1R1, NRF1, AIF1L, VCP, NMU, NRXN1, NR4A3, ABCG1, NHERF2, STBD1, UCN2, NXPE3, ELFN2, CRH, NOLC1, DUSP1, DPYSL3, PGK1, MECOM, ARF1, AGTR1, MAP2K6, STC2, BCL2, AHRR, ITPRIPL2, PAF1, TANK, MICAL2, TLR9, P4HA2, RBM3, TSPAN9, MED1, SIM1, GTF2H2, TTYH3, EEF2K, APLP1, POMC, DDX21, NOD2, CCL22, ATN1, CA9, SNRK, CPA4, VEGFD, WNT1, NKX2-1, NFATC1, FOS, SELENOP, GNB2, RAP2B, TJP2, ACKR3, KLC3, GHRL, SERPINB2, SDAD1, VIP, FGF4, CFAP298, MYLIP, SMAD1, NSMCE4A, ITGAE, GYG1, PTGER4, CBX5, CDA, GPI, SLC2A1, AMDHD1, CHSY1, BMP4, LSG1, TGFBR1, OASL, MGAT4A, PNPLA8, ARFGEF3, CERK, TRIM28, STEAP3, GNA13, ATP5MC1, CA12, PPP2R5C, SIRPA, PAX7, RNF24, CFTR, FEM1C, CNTFR, DYRK1B, FGFR4, HMGB3, HMGCR, S100A2, NMB, MRPS12, TFAP4, DCAF4, HBB, UBIAD1, STC1, ZNG1E, SMYD2, DTD2, TRIM38, EML1, CDC45, EWSR1, INSIG2, MCM3, AKR1C3, HDAC4, FANCC, VSIR, FOXO4, PIM2, PDSS2, CEP85L, USP36, IL4, ARLN, MYD88, GMPPA, MSMO1, ASXL2, TEX11, ALDH18A1, HEY1, HLTF, CTPS1, RING1, LRP8, PITPNC1, MAPK12, SP110, MYCN, NPHP3, NFKB1, CLEC4E, SUB1, CSNK1E, CACYBP, TCF7L1, SERPINB3, EPO, IFI16, PDGFD, ZNF385A, CUL4B, TXLNG, SEC24A, CCN1, PRNP, EPHB4, AP1M2, PSG1, CYP11A1, SMO, CARD16, SLC25A13, TRAM2, NCSTN, NUMB, PDPK1, IRF1, SMS, PRDM1, ITSN1, FBXL16, CFAP20DC, KAT5, BMP7, RIOK3, FBXW7, SERPINA3, GATA2, PHF21A, HFE, TMT1A, RIMKLA, DUSP2, TPBG, ADIPOQ, SLC35B4, WFS1, PFKFB4, RYR2, FURIN, HELLS, MAPK7, BCL2L1, IFNLR1, GADD45B, MAP3K5, FBXO45, MYPN, PPP1R15A, LOXL1, AMPD3, PDIA6, NEBL, YEATS2, KLF6, COX14, B3GNT4, APH1A, TLCD3A, EPHB1, SESN1, ATP6V0A2, CHUK, AKR1B10, KCTD9, ITGB1, TLR1, AK4, SRXN1, FSAF1, PORCN, HSPD1, METTL21A, SLC20A1, DHRS13, NR1I2, TMEM138, FBXL2, OBP2B, SOX11, ALOX5AP, AOX1, DEPTOR, LBH, NTRK2, SHH, LACTB, TP73, TREM1, COA7, GRB2, C8orf58, ALPK2, CSF3, LGSN, AIRIM, SLC35C1, ARRB1, LSM10, F7, AGFG1, B4GALT4, HAGH, HLA-E, TSGA10, KLF2, TRAF6, GAL3ST1, PNKD, NR1H3, RELA, NTAQ1, IGFN1, CNPY3, NUFIP1, LCAT, RAP2A, STYX, DBF4, STX11, SMC3, TUBB3, METTL8, LDLR, MFF, HRAS, ALDOC, CCL5, TMEM144, RSBN1, BOK, CREB3L1, DLX4, SELPLG, PLOD1, IDH2, GPT2, SELENOI, MAB21L3, BMI1, ANKRD12, FAM3B, ARL6, DNMT3B, CDKN1B, CRABP2, HSPB2, FAM234B, PSIP1, IFNAR1, BACH2, PTPRC, SLC2A14, HAND1, BHLHE41, KITLG, ALKBH5, CDK18, PAK1, ZNHIT6, HELZ, P2RY2, LIFR, TSN, WAC, MAPK10, HIF1AN, HSPB6, ZBTB1, DAXX, CCNT1, RHOB, KCNK3, SCARB1, PLAUR, E2F6, KDM4C, TFAM, P4HA1, HMOX1, LYAR, WSB1, NQO1, FRMD4B, DYNC1H1, MARCHF3, VTN, G6PC1, FAHD1, KDM2B, RBPJ, GSTP1, JAG2, AATF, ADORA2A, ARHGAP45, S1PR2, SELL, KEAP1, CDC25A, ZNF280C, PRKAG3, B4GALNT1, ALDOA, BDKRB1, GINS3, UAP1L1, DNER, PAX8, AGMAT, CXCL16, CREB1, MAMLD1, ARNT2, BNIP3, MLLT3, BAG1, COL6A1, CLDN7, EGFR, HLX, CD24, SLC5A3, STAT4, C4BPB, PRPS1, PTGFR, EGLN3, FAM110C, CCDC3, GFUS, SLC26A6, GLRX, NCOA3, GPR37, IMMP2L, FAM117B, PPIG, RYBP, KLF10, TSPAN5, PRELID2, ATF5, COMMD3-BMI1, LSM2, CTH, CDK2AP2, FOXL2, THBS2, GPR155, ZFP36, DCTPP1, IL20RB, ETV1, ORMDL3, USF1, F2R, RNF40, WDR45B, MAX, MEGF9, PFKP, LHCGR, GRP, NAB2, NKX2-5, DACH1, ZFP36L2, CASP1, EFNA1, CYP27A1, PFKL, C9, ALOX15, WFDC3, FGFR2, SBDS, CA5B, L1CAM, ELF3, RUNX2, TMEM37, GIPC1, GCLM, CAMK4, STAU1, ZDHHC9, YBX1, PPP1R3E, PDCD6, CCT6A, TCOF1, RDX, SMAD7, MMP9, TSC22D1, ZNF217, SH3GL2, SLC25A45, CRELD1, RRP15, SIRT4, ACOT13, VRK1, HAUS1, SRA1, AGXT, ITGA7, MOB3B, EIF3A, LGR4, FGF9, HDAC3, MAPK9, DPCD, TICAM1, COG2, TMC5, MAFK, TLR4, B2M, SULT1E1, ADCYAP1, QRSL1, TMTC2, OPRK1, TASP1, PRKAA1, ANKRD28, ABL1, F2RL1, SERPINF1, BCKDHA, GRHL2, TLR10, PGBD5, NLRP12, G0S2, NUP35, PMAIP1, MT2A, TMEM65, OLFML1, HILPDA, PLA2G4A, INHA, CST5, ZNRF1, H3C14, FARSB, PER2, PANX1, LOX, MET, SYTL2, KRT17, MLX, PDZK1, PCGF5, BCL11A, CHD7, NOTCH1, EIF4E, RAET1E, LIAS, CSPG5, DYRK1A, ADRA1B, ZNF337, PAG1, CHD4, DDX17, NRP1, MAPT, GPS2, DHRS11, PLEKHA8, KBTBD6, CTSC, RAB8B, CCN2, MB, RUVBL1, FBXO42, CXCR4, POLR3C, PAPPA, E2F3, ESR1, PFAS, PPARGC1B, CCL28, AMD1, CFAP210, CLIC3, NPPB, MACROH2A1, SNW1, TDG, PRKCA, CDCA2, HTATIP2, MTHFD1, ARRDC3, FH, RMDN1, SH3YL1, G6PD, CYSLTR1, ARSJ, TMEM87A, WDR74, RAP1GAP, MXD1, EZR, RASA3, ZNF2, KLF4, MSTN, NELFB, FDPS, IL5, HSD11B1, BRCA1, NMNAT2, CYP2J2, CEP20, TRIB3, TRIM14, IKBKE, ZNF202, MAPK1, HBEGF, IGFBP1, PGR, PTK6, ADAM10, PDGFB, TAMM41, TP63, LEP, PCLAF, IRF5, GNAI2, RABL6, AGPAT5, ATP2C1, TICAM2, CABIN1, MRPL24, RPSA, OSTM1, SYT7, KLF3, TGIF1, ATP2B2, HIF1A, GATA1, CENPL, PLAG1, ZBTB44, SLC43A3, CLDN2, SREBF1, SLC2A3, HERC6, CDK19, NBEAL2, RPP40, H4C8, CYP26B1, IL6, VDAC1, CNDP2, FCGR2A, NRG1, YY2, JAK2, SNAI1, NFIB, PAX1, ITGA1, THY1, HDGF, PLAU, FOXP3, VWA8, STAT1, ENTPD1, MAPK13, RFXANK, METRNL, DMKN, ANG, CALR, IL36A, TF, EN1, LEPR, TAF4, SPHK1, DAPK1, PPP2R5B, ZBTB25, CXCL2, HMGB1, PROK2, SNAPC3, MST1R, IKZF1, THBS1, ATF6, CABP7, CCDC28B, EIF4EBP1, GGCT, CEBPG, EFEMP2, NR4A1, RHOV, CAMK2D, SMAP1, RETNLB, SKI, HSPA13, SCAP, VGLL4, KLF9, FGF1, CD28, SLC25A33, CAD, FOLR1, MYOD1, ITGAX, NCF1, IFFO2, TDP2, GNAO1, BRD2, UCP1, AXIN1, MAPK14, BSCL2, SH3BGRL3, APC, NREP, SPDEF, C11orf96, DOCK8, SLFN5, PRKAG2, NEDD4L, S100A8, NGFR, SERPINB7, HOXD3, UBE2V1, ZMIZ1, HOXA13, PTAFR, PEPD, WDR77, IL11RA, RRP12, RIPK4, RLF, IL1B, PLEKHA1, RNF187, DNAH8, INS, FAT1, PLP1, FAM167A, HLA-A, IGF2, IL6R, BCL2A1, ICAM5, HABP2, FGFR3, BTK, TMPRSS4, TGS1, MUC1, CCR2, CHCHD10, APOLD1, MAPKAPK3, DUSP4, ADM, ADRA1D, CDC6, APLN, A2M, H2AZ1, OMA1, TGFB1, CREBBP, CBX4, NPR3, GINS1, TMEM91, PIGA, ELK1, ARAF, RALGDS, AKR1B15, ENO1, PYGL, BTRC, TIMP1, ZNF292, CCND3, ANKRD37, MTPN, PTCH1, HIF3A, HNRNPD, FAH, PRL, PKM, GPC5, LXN, PRAG1, ELOVL6, POLR3K, PCYT1A, IRS1, SRD5A3, IGIP, SLC30A1, LARP4, POLR1B, OGG1, ABCE1, CCNY, IFNL1, CROT, ARID3A, ZEB1, NOG, HCAR2, ITGA3, LUM, CXCR1, PPFIA4, DTNB, HSPB8, AKAP1, MAPK8, PRKCE, MAFB, PA2G4, EIF2AK2, IFIT3, NOX1, RIBC2, AR, EXO1, XRRA1, NDUFAF6, HSPA4, MID1IP1, ANKRD9, TMEM45A, CFAP96, ISG20, PPME1, F10, INSR, UBA7, CCSAP, FARS2, MTAP, ZNF331, VEGFA, ERO1A, JPH2, SLC6A3, SCLY, ITGB3, CREM, DRD2, SAP30, MCL1, JPH3, FDFT1, CIP2A, HOXA4, CTSB, C5AR1, GON7, IL13, PRKCB, SCIN, SLC38A6, SLC48A1, SNED1, ATP7B, CARM1, CRYAB, CDCP1, RPTOR, ASXL1, RARB, E2F2, MEAK7, TACSTD2, SNX27, MAP2K7, CACNA1C, MRPL15, EML4, AHCTF1, HSPG2, SAMD4A, FERMT1, RNF20, CITED4, MUCL1, QSOX1, SVIL, IDI1, TPD52L1, CDK9, GLI1, ADAM17, CEBPD, ALDH1A2, BOP1, TDRKH, CYP7A1, NDUFAF4, MRTO4, LTV1, XPA, IL1R1, IL17A, TENT4A, RNFT2, KCNIP3, GNA12, BIK, TBC1D9B, MLXIPL, CHN1, C6, EHF, LEF1, TAS1R3, METAP2, PSMB8, PAQR7, SLC39A8, TMEM177, PIKFYVE, CCNG2, PPM1D, NRG2, MAPK8IP1, MAP3K8, RASSF1, TNFSF12, WDR35, LGALSL, MAK16, B4GALT7, WNT5A, TMEM134, UQCC5, CXCL8, FABP3, PTEN, SCD, LANCL3, CREB3, INTS13, ORAI3, MRTFB, WNT10B, YWHAB, CRHR2, SERPINI1, CHRNA7, ANGPT1, TRAF2, ADGRA2, RIMKLB, AQP11, BYSL, FN1, ATM, SFRP1, SREBF2, ELK4, HSDL1, NAA10, ZBED6, CASP4, EDN2, POLG, MOB3A, CRYBG2, H2BC5, AP3S1, TNFRSF21, SIAH2, FAM216A, ESRRB, PDP1, NR1D1, RRAGA, APP, OPRL1, HHEX, LAP3, ADAT2, NPAS2, CAT, FANK1, IKBKB, PLCG1, CSF2RA, CXCL12, GPNMB, RTN4, TAC1, SAMD11, ODC1, TGM2, TGFBR3, HNF4A, UCN, MTG1, TWIST1, ERF, CHI3L1, MEF2A, PLN, SRPX, HSPH1, NME1, RXYLT1, CDKN2D, SH3BP2, FOSL1, PREP, SLC13A1, DHX35, EHBP1L1, TXN, DDIT3, IRF4, BPNT2, FOXN3, BACH1, RANBP1, COMMD1, SNAI2, IL10RA, IL10, PYGO1, BIVM, GLRX2, NET1, NAA16, TTC27, C1orf216, LRRFIP1, RNF17, NRCAM, HTT, PPL, TCP11L2, IRAK4, PAIP2B, RHOC, HDAC7, IL2, ISM2, LPIN3, OSCAR, SGSM2, BORCS8-MEF2B, TBX2, MTMR4, PCK2, EIF3M, SART1, SERPINA1, DISC1, ARHGEF10, NDC80, MINDY1, FBXO30, IDH1, RASA1, TMEM52B, APOA1, CSK, ELOVL5, CHP1, THRB, ZNF185, SGPL1, HOXC6, WDR3, CAV2, FGR, PAX3, STAT6, RNF122, ALOX12B, BACE2, AGT, CNTNAP1, SNX33, RAI14, IRF2, FGF2, PIN1, ADSS2, BGN, ISX, SEC24D, SLC16A5, INKA1, FIBCD1, HLA-B, IGFBP4, POU2F1, SNRNP70, NOP2, XPNPEP1, SMARCA4, TNC, DPH2, TMED10, RB1, BRD4, MSR1, DHX40, BDNF, SLC6A8, SDC2, RIGI, SGO2, AFAP1L1, AKT1, ZNF511, GATA6, ACTN4, GPR160, MYC, FGF7, IKBIP, SQLE, SP100, LGALS1, RBL1, UBE2I, YAP1, IL32, OLFML2A, CACHD1, PRKCD, ABCB6, TFAP2A, MSANTD3, USP1, ZNF224, FSTL3, RORA, ALB, GK, MIMS1, FZD1, HSF1, MAVS, SP3, FADD, ROCK1, ROPN1L, SULT2B1, MTARC1, ADAMTS1, ACKR2, PIR, AGR2, CYFIP2, NFKBIA, MDN1, MME, TAF4B, SCNN1A, MTM1, RFC3, ADCY3, GPRC5A, NLN, CPM, MCM9, NUDT1, NIFK, UBE2T, COL7A1, RAB11FIP5, MPI, MPP1, HMGCS1, AEBP1, PDGFRL, HNF1B, EPHX2, TPI1, PAK1IP1, SMAD6, KDM3A, EZH2, PDSS1, NRAS, BAD, NFKBIZ, MARS2
